Paper: PMC13503703
Source: Rummagene, which extracts columns of genes from supplementary tables. Genes are given as human symbols even where the study used another organism, and not in the table's order.

Column: 41598_2026_57461_MOESM3_ESM.docx-0-Antibody
Genes (10): EMCN, ERG, YAP1, DLL4, PECAM1, TM4SF1, FLT4, CDH5, TNNT2, ICAM2
